Paper: PMC8110544
Gene lists read by software from the paper's tables and supplementary files (Rummagene). Names were converted to human gene symbols, whatever the organism studied; row order is not kept.

Column: 41416_2021_1305_MOESM2_ESM.xlsx-Supplementary_Table_3-Supplementary_Table_3_List_of_121_differentially_expressed_genes_between_high-risk_n_20
Caption: cohort identified 121 DEGs between non-recurrent (RFS and DSS > 5 years, n = 5**3**)  Supplementary Table 3
Genes (91): ANGPTL6 ARID5A ASTL ATG16L2 BCL2L14 BHLHE23 BRME1 BTD CCDC88C CCL19 CCL21 CD19 CD1C CD83 CEACAM5 CFHR1 CFP CLIC6 CMTM6 CNTD1 CTSH DENND1C ETV7 FCAMR FCER2 FCMR FCRL2 FCRL5 GALNT5 GFRA2 H3C3 HAPLN3 HLA-DQA1 HLA-DQB1 HLA-DRB1 HLA-DRB5 IER2 IL18R1 IL36R IRF1 IRF9 KCND3 KRT23 LIPE LPIN1 LYPD5 MADCAM1 MAFF MBP MCUB MYO18A N4BP2L1 NIBAN3 OSCAR P2RX1 PARP3 PELI1 PITPNB POU2AF1 PRG4 PSPN PTK2B RESF1 RIPK3 RIPOR2 RPGR RUNX3 SEC31B SEPTIN1 SGK3 SHFL SIDT1 SLC24A4 SLC25A12 SLC25A45 SLC37A1 SPTSSB SYCP2 SYNJ2 TEX35 TICAM1 TMEM229B TNFRSF13B TNFRSF13C TRNT1 TTC39A UBA7 VILL ZNF266 ZNF763 ZPBP2

Column: 41416_2021_1305_MOESM2_ESM.xlsx-Supplementary_Table_3-Unnamed_5
Caption: cohort identified 121 DEGs between non-recurrent (RFS and DSS > 5 years, n = 5**3**)  Supplementary Table 3
Genes (27): BNIP3 BSND CDYL2 CPLX2 DGKI EIF5A2 FGF5 GABRA5 KCNK12 KIF1A KRT83 LIMCH1 MCCD1 NALCN NEFL NKX6-1 NOTUM OBP2B PCYT1B POU3F3 PRAME S100G SCGB3A2 SLC35F3 SPP1 SRXN1 SYT16
